Gene lists read by software from the paper's tables and supplementary files (Rummagene). Names were converted to human gene symbols, whatever the organism studied; row order is not kept.

Genes (44): ALDH1A1, ARL17B, BMP5, CCBE1, CCN1, CDH11, CFH, CNTN3, CXCL12, CYP7B1, ECE1, FHL2, FN1, FOXP2, FRMD4A, GPC6, GSN, HOXB3, HPSE2, KIAA1217, LRFN5, MEGF6, MEIS1, MGP, NAV1, NEXN, NIPAL2, NTM, PCDH9, PEAK1, PHLDB1, PLEKHH2, PXDNL, RABGEF1, SEMA3D, SIM1, SLC71A1, STAMBPL1, STK17B, STK32B, TEFM, TMEM132C, TNS1, VEGFC
Column: ACEL-25-e70348-s001.xlsx-Progenitors-Gene

Genes (281): ABCA8, ABCD2, ABHD12B, ABI3BP, ACOT6, ACSF2, ACSL1, ACSL4, ACVR1, ADAM32, ADCY3, ADD3, ADGRA2, AFF1, AGMO, AK2, AKT3, ALDH9A1, ALG9, ALK, ALPK1, ANKRD30A, ANKRD44, APBB1IP, APCDD1, ARHGAP20, ARHGEF3, ASAH1, ATP1B3, ATP5F1A, ATP5F1B, ATP5PF, ATP8B4, BCL6, BICD1, BMAL1, BMPER, BRAF, C14orf39, C1orf21, C6, C8orf34, CAB39L, CADM1, CAMK1D, CARD18, CARMIL1, CATSPERG, CCDC144A, CCDC7, CCND1, CDC42EP3, CEACAM1, CECR2, CEP126, CHAD, CHCHD10, CLUH, CNTN3, COL8A1, COTL1, COX14, COX5A, CRYAB, CSMD1, CTDSP2, CXCL17, CYBRD1, DGAT1, DLAT, DLG2, DLGAP2, DOCK9, DPP6, DRC8, DTNA, ECE1, EEPD1, EGFLAM, EHHADH, ELOVL5, ENPP1, ENSA, ERBB4, EVC2, EYA1, EYA2, EYS, FABP4, FAM171A1, FAM184A, FAT1, FAT3, FAXDC2, FBLN5, FGF2, FGFR2, FHL1, FHOD3, FMO2, FUT8, GAB3, GASK1B, GCLM, GGCT, GLI4, GOLGA8A, GOLGA8B, GPC3, GRIA4, GRIN2B, GYS2, HIF1A, HLF, HOXB3, HPSE2, ID4, IDH3A, IGF1, IL16, IL7, IRF8, KANSL1L, KAZN, KCNU1, KNOP1, LACTB2, LAMA2, LHCGR, LITAF, LONRF1, LPL, LRP1B, MACIR, MAML3, MAP1LC3A, MAP3K20, MECOM, MICA, MID1, MME, MOB3B, MORC4, MPP7, MSTO1, MYCBP, MYEOV, MYH10, MYH7, MYLIP, MYO1D, MYRIP, NABP1, NDUFB7, NEGR1, NLGN1, NME3, NNMT, NOX4, NPIPB2, NPY1R, NRCAM, NTRK3, NUDT4, NWD2, OPHN1, OXR1, P2RX6, P2RY12, PALMD, PCK1, PDE3A, PDE5A, PDE8B, PDGFD, PDK4, PDZRN3, PELI2, PER3, PGM3, PHKG1, PHLPP1, PKD1L1, PKP2, PLA2G6, PLEKHA7, PLEKHB2, PLIN2, PLIN5, PLXDC2, PMEPA1, POU6F2, PPA1, PPARGC1A, PPFIBP2, PPIP5K1, PRDM5, PRELID2, PRKD1, PRSS23, PTPN3, PTPRK, QDPR, RAB27A, RAB31, RAD51B, RAPGEF4, RASGRF2, RBM20, RDH10, RFTN2, RHBDL2, RNF144B, RNF157, RNF169, ROBO1, RORA, RORB, RPP38, RSAD1, RSRP1, SAA1, SAA2, SAA4, SAT2, SCPEP1, SETBP1, SGCD, SH3RF2, SHROOM3, SIM1, SIRT1, SLC25A3, SLC60A2, SLC7A10, SLC9A9, SLIT3, SMN1, SNCG, SNTB1, SOBP, SPATA9, SPDYE16, ST8SIA4, SUCLG1, SULF1, SULT1A1, SYCP1, TENM4, TET2, TEX2, TF, THSD7A, TINAGL1, TMC1, TMEM14B, TMEM232, TRHDE, TRPC1, TTLL7, TTN, UPP2, UQCRH, URB2, VEGFA, VEGFB, VGLL3, WDPCP, WDR27, XRRA1, ZBTB1, ZBTB7C, ZFAND5, ZIC1, ZNF160, ZNF189, ZNF19, ZNF208, ZNF521, ZNF718, ZNF740
Column: ACEL-25-e70348-s001.xlsx-Adipocytes-Gene

Genes (39): ABCC3, ANKRD36C, ARHGAP22, ASPH, ATP2B4, CD109, CD36, COLEC12, DENND4C, DOCK1, DOCK3, DRC8, DST, DUSP1, FARP1, FCN1, FPR1, HRH1, KCNMA1, LARGE1, LSAMP, MACROD2, MGLL, MYO1D, PABPC4, PDE4D, PLA2G4C, PLXNA2, ROR1, RXRA, SAMD4A, SLC26A11, STOX2, TLN2, TNFAIP2, TNS1, TPRG1, VCAN, ZMIZ1
Column: ACEL-25-e70348-s001.xlsx-Macrophages-Gene

Genes (62): ABLIM3, ACTN1, ATP8B1, BNC2, BST2, CD300LG, CIITA, CMIP, CMSS1, CPXM2, CSGALNACT1, DOCK11, EHD4, ELN, ELOVL7, FABP4, FABP5, FAM13C, FAR2, FGF13, FRMD4B, GBE1, GNA14, GOLGA8A, GOLGA8B, GULP1, IFI27, ITGB4, ITPR1, LRIG1, MYO18A, MYOF, NALF1, NAV2, NAV3, NXN, PAPSS2, PDIA5, PGM5, PLAT, PLCXD3, PRELID2, PRKAG2, RPL10, RPLP1, RPS28, RYR3, SLC8A1, SPAAR, SPC25, SULF2, SYN2, TACR1, TGFBR3, TMSB10, TMTC2, TPD52L1, TSPAN13, TTC7A, UNC5C, XAF1, XRRA1
Column: ACEL-25-e70348-s001.xlsx-Endothelial-Gene

Genes (179): ABLIM3, ACTB, ACTG1, AFF3, AKAP6, ANK2, ANKS1B, ANO6, APOLD1, AQP1, ARL17B, ATP10A, B2M, BGN, C1R, CAVIN1, CAVIN2, CCDC144A, CCDC3, CCN2, CD36, CD59, CD63, CD81, CDC42, CFL1, CLDN5, COL21A1, COL3A1, COL4A5, COL6A1, COL6A2, COX4I2, COXFA4L2, CST3, CYGB, DAPK2, DGKG, DIPK1A, DMD, DOCK8, EDNRB, EEF1A1, EEF1G, ENPEP, ENTPD1, EYA2, FABP4, FABP5, FAU, FKBP1A, FRMD3, FTH1, FTO, GGT5, GMFG, GOLGA8A, GOLGA8B, GPC6, GPRIN3, GPX3, GRID1, GSN, H2AJ, H3-3B, HIC1, HLA-C, IFI27, IGFBP4, IRAG1, ITGA8, ITIH5, KCNJ8, KCNMA1, L3MBTL4, LGALS1, LTBP1, MACROD2, MAGI2, MFHAS1, MGAT1, MGP, MT2A, MYH11, MYL6, MYOM1, NACA, NAV2, NHERF2, NPNT, NTRK3, PAPSS2, PCED1B, PDE1C, PDE3B, PDE7B, PER3, PIP5K1B, POSTN, PPP1R14A, PRDM16, PRKCH, RACK1, RGS5, RNF150, ROR1, RPL10, RPL10A, RPL11, RPL13, RPL14, RPL17, RPL18, RPL19, RPL21, RPL24, RPL27A, RPL28, RPL29, RPL30, RPL35, RPL36, RPL37, RPL37A, RPL4, RPL7A, RPL8, RPL9, RPLP0, RPLP1, RPS11, RPS12, RPS14, RPS15, RPS16, RPS17, RPS19, RPS2, RPS23, RPS27, RPS28, RPS4X, RPS5, RPS7, RPS9, RPSA, RYR2, SASH1, SDK1, SEPTIN11, SERF2, SH2D3C, SLC16A12, SLC35F1, SORBS1, SPAAR, SPARC, STAC, SULF1, TAGLN, TAGLN2, TBL1X, THBS4, THY1, TLE5, TM4SF1, TMEM132C, TMSB10, TMSB4X, TPT1, TSPAN15, TTN, TUBA1A, TUBA1B, UBA52, UBC, UNC5C, VAMP2, ZFHX4
Column: ACEL-25-e70348-s001.xlsx-Smooth_muscle-Pericytes-Gene

Paper: PMC12741905
